Paper: PMC11562686
Source: Rummagene, which extracts columns of genes from supplementary tables. Genes are given as human symbols even where the study used another organism, and not in the table's order.

Column: EC-24-0301.nxml-Table_2-Gene_alteration
Genes (13): CDKN2A, CHEK2, CTNNB1, EIF1AX, EZH1, GNAS, NTRK1, PTEN, SPOP, TERT, TP53, TSHR, ZNF148

Column: EC-24-0301.nxml-Table_7-Targted_gene
Genes (12): AKT1, BRAF, HRAS, KRAS, NRAS, PIK3CA, PTEN, RET, SPOP, TERT, TP53, TSHR

Column: EC-24-0301.nxml-Table_8-Targeted_gene
Genes (12): AKT1, BRAF, CHEK2, HRAS, KRAS, NRAS, PIK3CA, PTEN, RET, TERT, TP53, TSHR

Column: EC-24-0301.nxml-Table_9-Unnamed_0
Genes (11): ALK, BRAF, CHEK2, FGFR1, FGFR3, FLT3, KIT, NTRK1, PDGFRB, PIK3CA, RET
